Paper: PMC12505996
Gene lists read by software from the paper's tables and supplementary files (Rummagene). Names were converted to human gene symbols, whatever the organism studied; row order is not kept.

Column: 12916_2025_4342_MOESM3_ESM.csv--SYMBOL
Genes (317): ACCS, ACRV1, ACTB, ADAT2, ADCY9, ADIG, AGAP4, AGAP6, AHDC1, AHNAK, AK2, AMN, ANGPTL3, ANKRD10, ANKRD13D, ANKRD26, ANKRD36, ANO1, ANO10, AP2A2, AQP12A, ARGLU1, ARMC9, ARPC4, ASAP2, ASTN1, ATP13A5, ATP5ME, AZGP1, BHLHE22, BHLHE23, BHMT2, BSN, BTNL2, C14orf180, C19orf67, C1QTNF2, C20orf141, C20orf144, C2CD4C, C3orf62, C9orf153, CA6, CACNG5, CAPRIN2, CARS2, CASR, CCAR1, CCDC166, CCDC42, CCDC93, CCL3L1, CCNL2, CD69, CDK18, CENATAC, CFLAR, CGB8, CHST13, CIITA, CLK1, CLMB, CLRN3, CMTM5, CMTR1, CNTRL, COX6A2, CPNE7, CTBP1, CTBP2, CYLC1, CYP21A2, CYP2E1, CYSRT1, DCBLD1, DCUN1D4, DCX, DEFB113, DEFB132, DEFB134, DENND2A, DENND2B, DGKD, DGKQ, DIAPH2, DIS3L2, DPCD, DSCAML1, DUX1, EEF1A1, EIF2S3B, EIF4EBP2, ENOSF1, ERC1, EXOC3L4, FAM90A7, FAT3, FBXO44, FBXW4, FCHSD1, FES, FGF23, FMNL2, FNBP4, FOXI3, GABBR1, GADD45A, GAK, GAPDHS, GCDH, GCG, GDPD4, GFI1B, GLDN, GOLGA7B, GOLGA8F, GOLGA8J, GOLGA8S, GPR173, GRID2IP, GYPA, HBG2, HERC2, HERC4, HNRNPA1, HNRNPA3, HNRNPH1, HOXB3, HP1BP3, HTR1E, IFRD2, IGDCC3, IL4R, ILK, ITFG2, ITIH4, IWS1, IZUMO4, JMJD1C, JUN, KBTBD12, KCNE2, KCNE5, KCNJ6, KCNK10, KLF6, KLHL17, L3MBTL1, L3MBTL4, LBH, LGALS14, LHX4, LIMS1, LOC102724877, LRRC14B, LY6H, LYPLA2, MACF1, MANSC4, MBD3L3, MBD3L5, MDN1, MGMT, MICAL1, MKNK2, MMP23B, MMS19, MOB3B, MPL, MS4A18, MXD3, MYL6, MYOC, MYOF, MYSM1, NAA80, NAALAD2, NACAD, NAP1L1, NAP1L4, NBPF1, NBPF11, NBPF12, NBPF14, NBPF15, NBPF20, NBPF9, NDUFA13, NDUFV1, NEBL, NETO1, NFKBIZ, NOTCH2, NOTCH2NLA, NPIPB15, NPIPB9, NR6A1, NSD1, OR1L8, OR51B2, OR52N4, OR5B17, OR7A10, OSBPL5, PABPC5, PADI1, PAFAH1B2, PCED1A, PDCD6, PDZRN3, PGLS, PHYKPL, PIGG, PKD1, PKNOX2, POTEC, PPARG, PPFIA2, PPFIBP1, PPP2R3B, PPP3CB, PRAMEF11, PRDM9, PRICKLE2, PRKCE, PRPF3, PRRG3, PSG2, PSORS1C2, PTEN, PTGIR, PTMA, PTPN2, RAB12, RAB20, RALYL, RASA4B, RASD1, RBM26, RBMS2, RBP2, RDH8, RERG, RGS12, RHOXF2, RIN2, RP1L1, RPA4, RPL41, RPS24, RRAS2, RREB1, S100A13, SAFB, SALL1, SEC31B, SERPINB6, SGCA, SHTN1, SIGLEC16, SIN3B, SLC22A15, SLC25A47, SLC39A12, SMIM32, SMIM9, SMN2, SNX24, SPDYE14, SPDYE8, SPSB3, SRGAP2, SRSF4, SRSF7, STAC, STARD9, STRC, SULT2A1, SVIL, SYF2, SZT2, TAF1D, TBC1D12, TBC1D19, TCERG1, TCF15, TCF7L2, TEDC1, TEX14, TIAL1, TMEM119, TMEM132E, TMEM265, TMEM8B, UBE2D2, UNC5C, USP17L11, USP19, VCX2, VCY, VTI1A, WAPL, WASHC1, WDR27, WDR88, WDR90, XYLB, YJEFN3, ZAR1L, ZDHHC19, ZMYM6, ZNF239, ZNF334, ZNF354B, ZNF575, ZNF608, ZRANB2

Column: 12916_2025_4342_MOESM4_ESM.csv--SYMBOL
Genes (769): AAMP, AAR2, AARS1, ABCB4, ABCB5, ABITRAM, ACBD3, ACER2, ACOT12, ACOT2, ACOX1, ACTMAP, ACTR10, ACTR6, ACYP1, ADIPOR1, AGA, AK7, AKAP11, AKAP19, AKAP3, ALDH1A2, ALG1, ALG11, ALG14, ALG2, ALG5, ALG9, ALKBH1, ALOX15, ANAPC10, ANKRD9, AP5M1, APLNR, AREL1, ARFGEF2, ARL1, ARL2BP, ARL8A, ARL8B, ARX, ASB7, ASB8, ASPHD2, ASXL2, ATG14, ATG4A, ATP2A3, ATP6AP1, ATP6V0E1, ATP6V1D, ATP6V1G1, ATP7B, B9D1, BANF2, BBS12, BBS4, BCAP31, BCAS2, BCL7B, BECN1, BPI, BPNT2, BRAP, BRCC3, BRD2, BRF2, BTBD7, BTNL8, C14orf119, C16orf82, C1QL3, C20orf173, C22orf42, C2orf69, C4orf33, C5orf22, C6orf132, C6orf136, CALCR, CALML5, CAPZA2, CASP14, CASP3, CATSPER4, CBLL1, CBX2, CBX4, CBX8, CCDC117, CCDC126, CCDC163, CCDC17, CCDC25, CCDC71L, CCNK, CCNT1, CDNF, CELA3B, CENPX, CEP20, CEP97, CERK, CFAP20, CFAP47, CFHR3, CHMP3, CHMP7, CHP2, CHRDL2, CHST12, CHST2, CHSY3, CHURC1-FNTB, CIPC, CLCN3, CLGN, CLPSL2, CNBD1, CNP, CNPPD1, COA6, COIL, COL20A1, COPS4, COQ10B, COQ3, COQ9, COX18, COX19, CPNE8, CPSF2, CREB3L2, CREG1, CRELD2, CRHBP, CRHR1, CRIPT, CRLF1, CROT, CRYGC, CSNK2A1, CSTF1, CTBS, CTSO, CTTNBP2NL, CUL7, CWC22, CYB561, CYB561A3, CYB5D1, CYB5R4, CYREN, DAPP1, DBT, DCAF12L2, DCTN4, DCTN5, DCTN6, DDX39B, DDX52, DEFB108B, DEXI, DHFR2, DHX16, DHX40, DHX8, DIABLO, DIPK1A, DKK2, DLD, DLGAP2, DNAH6, DNAJB9, DOLK, DPEP1, DPH3, DRC9, DUSP26, DUSP28, E2F3, E2F5, EDC4, EDN3, EIF2B2, EIF5, ELAPOR1, ELMOD1, ELP3, EMC7, EML2, ENOX2, ENPP5, EPHB3, ERG28, ERGIC3, ERH, ERLEC1, ERP44, ESR1, ETV7, EXD2, FAABTP, FAM120AOS, FAM124B, FAM217B, FAM220A, FAM81B, FAM8A1, FBXL18, FBXO10, FBXO16, FBXO21, FBXO33, FBXO43, FBXW7, FCF1, FGA, FICD, FKBP1B, FKBP3, FLOT1, FN3KRP, FNDC11, FNDC3A, FOXA1, FRRS1, FSHR, FSTL4, FUT8, G6PC3, GABPB1, GABRR3, GAGE13, GATA1, GCH1, GCM2, GEMIN7, GGPS1, GID4, GJB7, GLB1L, GLRA1, GLRX2, GMFB, GMPR2, GNG7, GNPDA1, GOLGA3, GOLGA5, GOLGA7, GORASP2, GPANK1, GPN3, GPRASP3, GRIK2, GSKIP, GSTA1, GSTA2, GSTT2, GTF2A1, GTF2A2, GUCD1, H2BC12, H2BC18, H2BC8, H3C4, H4C5, HACD3, HADHB, HARBI1, HAUS2, HEATR5A, HECTD3, HES1, HEXIM1, HEY2, HHATL, HINT2, HM13, HMCN2, HMGN4, HS1BP3, HS2ST1, HSPA13, ID4, IFT22, IFT70A, IGLL5, IKZF4, IL20, IL5RA, INKA2, INTS2, IP6K1, IPPK, IQANK1, IRF2BP1, IRGC, ISCA2, ITFG1, ITM2A, ITM2C, JKAMP, KCTD2, KIAA1549, KIAA1671, KIR2DL5B, KLHL11, KLHL15, KRT23, LANCL2, LARP7, LCA5L, LCE2C, LCMT2, LDAH, LENG9, LIN52, LINS1, LOC101929805, LOC728743, LRIT1, LRRC47, LRRC8B, LSM10, LSM12, LY6G6C, LYRM9, LYSET, MAD2L1BP, MAGEB1, MAGT1, MAK, MANBAL, MANEA, MAP3K2, MAP3K9, MAPK1IP1L, MED1, MED4, MED6, MEI4, MEPCE, METTL2A, MFN1, MFSD11, MFSD2B, MGAM2, MGAT2, MISO1, MLEC, MMGT1, MMP12, MOAP1, MOB1A, MOCS3, MOSPD1, MPHOSPH9, MPIG6B, MRPL10, MRPL44, MRPL46, MRPL50, MRPS11, MRPS18B, MTFR1L, MTMR2, MTMR4, MTNAP1, MUC13, MYH2, MYL2, MYNN, MYO1H, MYO7B, NAA30, NAIF1, NAP1L5, NARF, NBEA, NCOA5, NCSTN, NDUFS1, NECAP1, NELFE, NEU1, NFYA, NGRN, NIPA2, NIPSNAP1, NKIRAS2, NKX3-1, NR1H2, NSG2, NSMCE3, NUCB2, NUDT21, NUS1, OAZ2, OCEL1, ODF1, OGFOD1, OLFM1, OR10A5, OR10H1, OR10K1, OR13C3, OR2F2, OR2S2, OR4F5, OR51L1, OR52E2, OR56A5, OR5K1, OR8B3, ORAI1, ORAI3, ORMDL2, OSTM1, PABIR1, PABPC1L2A, PADI6, PAIP2, PAPOLA, PARD6A, PCBP1, PCCB, PCDHB2, PCDHB4, PCYT2, PDE12, PDF, PDPK1, PDRG1, PEX13, PEX14, PEX16, PHAF1, PHF23, PHF7, PIERCE2, PIGH, PIGW, PIP4K2C, PIP4P1, PIP4P2, PKD2L2, PKN3, PLA2G4A, PLAGL2, PLCB1, PLEKHF2, PLG, PLPBP, PLPP1, PLPP6, PNOC, PNPLA8, POC1B, POLR1C, POLR2C, POLR2D, POLR2J, POM121C, POU6F2, PPCDC, PPIG, PPIL1, PPM1H, PPM1K, PPP1R13L, PPP1R37, PPP1R3F, PPP2R3C, PPP3R1, PPP5C, PRAMEF8, PRDM4, PRMT2IP, PRPSAP2, PRSS21, PSEN1, PSKH1, PSMD10, PYGO2, QPCTL, R3HCC1, RAB10, RAB11FIP5, RAB19, RAB22A, RAB2B, RABGEF1, RABIF, RALGAPB, RBM12, RBM48, RCBTB1, RCCD1, RECQL5, RERGL, RESP18, RETREG3, RHBDD2, RHBDD3, RINT1, RIOK1, RIOK2, RIOX1, RMP24, RNF185, RNF208, RNF34, RNF5, RNF6, RNFT2, RNGTT, RPF1, RPN2, RPS6KL1, RRAGA, RRM2, RRP36, RSPH10B2, RTRAF, RUNDC1, RUSC1, RWDD2A, SACK1B, SAMD15, SAMD9, SARAF, SAXO5, SBNO1, SCFD1, SCGB1D2, SDF2L1, SDSL, SEC11C, SEC22B, SEC23B, SEC24A, SEC31A, SEC61B, SEC61G, SEL1L, SELENOF, SELENOK, SELENOV, SEM1, SEPTIN2, SERINC3, SERPINB3, SERPINB4, SERPINB8, SERPINI1, SETD1A, SKIDA1, SLC13A4, SLC15A5, SLC16A14, SLC1A4, SLC25A11, SLC25A42, SLC25A44, SLC25A51, SLC28A3, SLC30A6, SLC30A7, SLC35A3, SLC35A5, SLC35B1, SLC35B2, SLC35B3, SLC35B4, SLC39A2, SLC39A9, SLC46A1, SLC48A1, SLC4A11, SLC67A2, SLC71A1, SLC9A8, SMARCD1, SMDT1, SMIM13, SMIM31, SNAP29, SNRNP27, SNRPA1, SNW1, SNX17, SNX6, SOCS4, SPAG4, SPAG7, SPANXC, SPART, SPATA3, SPMIP4, SPRTN, SPTLC1, SRPRB, SRRD, SSR4, SSUH2, STK40, STRADA, SUCNR1, SULT6B1, SV2A, SVIP, SYCE1, SYNJ2BP-COX16, SYNPO2, SYNRG, SYPL2, SYTL5, TACO1, TAF13, TAF8, TAS1R3, TBC1D25, TBCC, TBL2, TECPR2, TEKT4, TENM2, TENT5C, TESK2, TEX101, TEX2, TEX22, TEX261, TFPI2, TGIF2, THAP11, TIGD1, TIGD7, TIMM21, TLCD1, TM9SF1, TMCO5A, TMED10, TMED2, TMED4, TMEM11, TMEM143, TMEM14C, TMEM179B, TMEM18, TMEM182, TMEM184A, TMEM208, TMEM225B, TMEM248, TMEM252, TMEM67, TMEM74, TMEM79, TMPRSS7, TMUB2, TNF, TOE1, TOGARAM1, TOPORS, TOX4, TP53RK, TPMT, TPRG1L, TRAM1, TRIM27, TRIM37, TRPC3, TRPM5, TSEN15, TSKS, TSPAN2, TTC16, TTC9, TTLL11, TUSC3, TXNDC16, TXNDC9, TZMP1, UBE2D4, UBE2G1, UBE2Q2, UBE2Z, UBQLN4, UBR7, UBXN8, UFC1, UFL1, UFM1, UHMK1, UNC45A, UNK, UQCC4, URB2, USHBP1, USP32, VAC14, VAMP3, VAMP7, VCP, VIPAS39, VMA12, VMA21, VMP1, VPS11, VRK3, WBP1, WDR20, WDR45B, WDR73, WIPF2, WNT16, WRN, XBP1, YTHDF1, ZACN, ZBTB1, ZBTB25, ZBTB6, ZBTB9, ZCCHC3, ZCCHC8, ZDHHC4, ZER1, ZFAND2A, ZKSCAN1, ZKSCAN5, ZNF112, ZNF134, ZNF140, ZNF165, ZNF174, ZNF223, ZNF225, ZNF227, ZNF24, ZNF263, ZNF280B, ZNF284, ZNF350, ZNF398, ZNF45, ZNF451, ZNF480, ZNF513, ZNF549, ZNF599, ZNF613, ZNF623, ZNF664, ZNF668, ZNF689, ZNF713, ZNF749, ZNF766, ZNF772, ZNF830, ZNF845, ZNF92, ZSCAN16, ZSCAN21, ZSWIM1
